Source: Rummagene, which extracts columns of genes from supplementary tables. Genes are given as human symbols even where the study used another organism, and not in the table's order.

Genes (13): ABCC9, AHNAK, CNTN1, GRK5, GSDMB, LIME1, MAP1B, NEFL, OTX2, P4HB, SERPINF1, TEAD4, TMTC1
Column: 12672_2025_Article_3563.nxml-Table_1-Gene

Paper: PMC12474836
